Source: Rummagene, which extracts columns of genes from supplementary tables. Genes are given as human symbols even where the study used another organism, and not in the table's order.

Genes (20): MAPT, C9orf72, PRNP, HTT, FUS, APP, TAF15, ALS2, PFN1, VAPB, SNCA, SETX, TARDBP, VCP, UBQLN2, SOD1, SQSTM1, PSEN1, PSEN2, OPTN
Column: fcell-03-00080.nxml--Genes_implicated_in_disease
Caption: The aggregation of misfolded proteins leads to the formation of prominent protein inclusions (Wolozin, 20**1**)  Genes and proteins implicated in common neurodegenerative diseasesAPPPSEN1PSEN2MAPTSNCAPARK2PINK1PARK7UCH-L1PARK8SOD1TARDBPFUSC9orf72ALS2SETXVAPBOPTNVCPUBQLN2PFN1SQSTM1HnRNPA2B1/A1TAF15HTTPRNP

Paper: PMC4705227
